Paper: PMC9663296
Gene lists read by software from the paper's tables and supplementary files (Rummagene). Names were converted to human gene symbols, whatever the organism studied; row order is not kept.

Column: 41417_2022_Article_501.nxml--Gene
Caption: mRNA expression was normalized to β-Actin expression. PCR primers can be observed from Table **3**  Primer sequences for qRT-PCRNrf2RFC4RFC5PCNARPA1RPA2β-Actin
Genes (5): PCNA, RFC4, RFC5, RPA1, RPA2
